Source: Rummagene, which extracts columns of genes from supplementary tables. Genes are given as human symbols even where the study used another organism, and not in the table's order.

Genes (1090): FMN1 GOLGA6L9 PLEKHA4 CLCA2 PIK3C2B TM4SF1 GPC6 ADK INHBA C6orf132 SCG2 ASS1 SLFN12 GRPEL1 TP53 SEZ6L2 CPPED1 CDH10 SYNDIG1 SORL1 MEGF6 SEMA6C BDNF GLI3 CFH TBC1D2 RNF152 SNX18 CAND2 HBEGF FAIM2 HIGD1A CDK6 RGMA SEMA7A ITM2C OGFRL1 OLFML2B NOP53 ANXA2 CCDC102A ABI3BP SMAD3 DENND2A PHYKPL JAG1 GAS1 PDGFRA SOD3 ATP13A2 KRT7 FLG FAS ZMIZ1 SLC1A3 PRSS12 BMF WNK4 CRABP2 EPB41L3 ATP8B3 SFXN5 DIRAS1 C12orf75 CCDC85C ATP2A3 APOL6 CAMK1D DYSF CA11 JUNB TIMP3 ASXL3 MTUS1 JUND WNT5B SH3RF2 CACNA1H RNF144A EEA1 THY1 CLDN11 DACT3 SPRY4 EBNA1BP2 APOL2 SREBF1 MFAP4 NEGR1 KPNA4 CD82 PICALM H1-0 G0S2 DUSP5 CEBPD ZNF608 PCDH10 ADRB2 DOCK10 POLR2K MEIS3 IGFBP5 COBLL1 TRIM62 MGAT3 FBLN1 MYLIP CXCL8 EPB41L4B GNG7 UACA AP1S2 KANK2 PCSK1N PXYLP1 ADA KRTAP2-3 TPM1 PAK1IP1 ADM2 SREBF2 DCHS1 DCBLD1 HMGB2 PKNOX1 ZNF521 IPO5 CNTN3 LIN7C SHTN1 TCF7 BMPER CPXM1 PUM3 CLU GFOD1 RUNX1T1 ADA2 TMEM132B DGKA KREMEN1 RCN3 OLFML3 ZCCHC24 CD274 MSN TRNP1 COMMD8 MACIR CADM4 CSMD2 SEMA3F IDH3A ITGA6 IFRD2 MAB21L2 ANKRD1 CSF1 EBF4 IFIT1 TSC22D3 DYNC1H1 MBP NME1 DUSP7 PAMR1 PDE4A COPZ2 PPP2R2A XDH LDB2 NHSL2 SHROOM3 IRF2BPL RCAN1 RAPH1 WEE1 TAMALIN IFITM1 CDC25B RAP1GAP2 TNNT1 LGALS3BP CHST1 TNFRSF10D VASN DLX1 FADS2 MDGA1 TRANK1 THEMIS2 IRS2 IFIT3 HSD3B7 DZIP3 ZIC1 CCL2 DDX10 PARP14 CHRD SMURF2 BDKRB2 PCBP3 TBX1 ROR2 ETV1 TOX2 NEK7 PTPRS LGALS3 BTN3A3 COL6A1 WWTR1 TMEM65 PLD2 MYLK RGS5 NHERF2 ITGB4 CTPS1 ZNF853 NYAP1 MCFD2 PVR TPBG GBP2 IGFBP6 GRK5 PDGFRL CYCS LIMD2 CYP26B1 TBC1D4 CRYAB FXYD5 S1PR1 TNFRSF19 SPOCK1 COL1A1 ATP6V1G1 EIF3J NAPG SLC7A5 NRIP3 SH3RF1 CCND1 CCN4 NAV3 CBS COL27A1 SERPINB7 SHOX2 DENND3 UBE2L6 CREB5 MAP1LC3B TNFAIP8 SLC6A9 SHC2 MOXD1 TMEM44 FBLN5 TCIRG1 GPN1 MACROH2A2 CAP2 DNMT3A C1QL4 KCNJ2 GALM FLNC GALNT5 PCDHGB4 C14orf132 ITPKB GADD45A SYT11 BICC1 ADGRA2 SLC7A14 MTMR11 CD151 LRRN1 SBDS WDR19 EFNA2 KCND1 SRGN CEMIP RUNX2 FADS1 ZSWIM4 CXCL6 ANGPTL4 BNC2 CD44 GAL3ST4 SLC29A2 DDAH1 FAM43A IGFBP3 POLR3G ORAI1 NFASC FLRT2 EPHA7 B4GALNT1 LMBRD2 TGIF1 ADAMTS14 PLSCR4 ITGA10 SCUBE3 LPAR1 PLEKHG4B PTX3 AHRR KLHL3 LTBP3 COL4A2 TBX3 TLR4 ALCAM BEST1 KLF2 HIC1 F8A1 SMAD1 DNM1 EFNB2 RBPMS2 ODC1 GLTP PAN2 C1QTNF6 TRH SERTAD4 GAA BTN3A1 NOG LAMC2 FGF2 CPED1 PTCH1 NPTX1 KRT34 PPIF FARSB RELN ZNF618 ADARB1 EBF1 DRP2 SH3BP5L ADAMTS15 EIF2S1 HHIP ENDOV TNS2 TCEA3 CLTB GLIPR2 PRRX1 RRP15 ITGA3 ROBO3 SNU13 COL16A1 MMP1 NRP2 CXCL1 TMOD3 PDE7B CYB5R1 TM7SF2 CRIM1 IER5L MYPN TMX2 ELL2 NTSR1 DAGLB PLEKHA6 ADGRG6 RGMB IL11 OLFM2 CALM2 PRDM16 VWA5A PCDH7 CD59 PEG10 COL5A3 NES TSPOAP1 BMPR1B EMX2 MAP2K3 ZMPSTE24 MXRA5 AFF3 STK36 RARG RAB27B FLT1 NEFL LEPROTL1 CHST2 BCAR3 ASAP3 PPL PKDCC PRICKLE1 NRG1 ANOS1 CHD3 CDKN1C CASP7 BCL3 PSMD14 PTGER2 SYNE2 AFAP1L1 S1PR2 PROCR TAGLN2 FGF1 LXN SLC38A1 PCIF1 VANGL2 ENOSF1 PSMD2 NIPAL3 GYG2 MTHFR MOK PLAUR NPTXR GPATCH4 SEMA5A NEDD4L CDH6 RRAS2 COL12A1 NRK TAF13 CRHBP ZIC2 PLOD2 GALNT6 SMIM13 ADAMTS18 NCAM2 ARHGAP32 MMP19 TCEA2 MAFF KRT15 NIBAN1 PBX1 GLI1 RGS17 PGF DPH3 NT5E PLPP3 ZNF469 PRDM8 HAS2 DDX60L ACTG2 FRMD5 TSPAN13 FAM20C KNDC1 KCNQ3 IL1R1 SERPINE1 INPP4B SLC30A1 PA2G4 SLC4A11 ALDH1L2 POLR2L DDT EFS TSKU LHPP ULBP2 TAGLN SULF2 ARHGAP28 SORD GNGT2 SGMS2 RGS4 PHLDB2 SYNGR3 ATP6V1D MICAL2 PNPLA7 TAGLN3 ARSI H2BC12 RHOB MSX1 ARNT2 PNP WNT7B ERAP1 HSPG2 PALM3 FN1 SDHB THBD KIF5A DUSP1 LAMA5 PRKAG2 GXYLT2 TMEM130 SELENBP1 RAB15 UAP1 MET SEMA4G PCDH18 OCIAD2 CDC42EP5 SGK1 SNTB1 IGDCC4 CHST11 CSDC2 EHBP1L1 SEMA6B AOX1 GAS6 TNS3 PRRX2 NPR3 DCC MAGEB17 PLCH2 FGD6 APBA1 ZNF84 MRTO4 SVIL DHRS3 DPF3 PIEZO1 BAZ2B CDCA4 DOCK11 KAZALD1 ADAM23 PLP2 SNED1 NCEH1 CTDSP1 ARL4C TGFB3 RGL1 NDFIP2 KIRREL3 CCDC9B PCDHB16 VEGFA PLSCR1 STRA6 RNF14 KAZN EHD4 FBXL16 EPHB3 COA4 ULBP1 LIF CDKN1B GALNT14 WWC1 TLE2 AHR SOD2 ARRB1 TUBB6 NKX2-6 KIF26A BCCIP TM2D2 ADGRL4 PDGFA C1QL1 BCL9 MN1 F2RL2 GRAMD1B FIBIN SPON1 CACNG7 HAS3 PTPRN NFKBIA OBSL1 FOXF1 PHLDA1 ENC1 ABCA1 PPP2CB EPB41 PODN TOR4A ITGA7 KIF26B DUSP4 TRPC4 FAM167A HCFC1R1 DUSP3 KLHL4 GLA ST6GAL2 ABTB1 RGS2 COL8A1 SLCO3A1 SATB1 PRNP SCFD2 TNRC18 MACF1 CEP170 COL3A1 BCORL1 LRRC8A EXTL1 CHSY3 CACNB3 SV2A H2BC21 GLIPR1 HTRA3 NNMT SFRP1 KLHL21 VCAN NACAD L1CAM PARP10 SPRYD7 MACROD1 FNDC10 AURKA CHD2 MAP3K20 RCOR2 CNIH3 VWA1 EFNB3 CASP3 DENND2B ALG8 PPARA PLAT NEDD9 TLE1 FBXO32 KIAA1549L EIF2B3 CCN2 LNPK FOSL1 NHS ZIC5 BTN3A2 RELB STAT2 ST8SIA1 ASPH BKGD PITPNM2 ITGA11 PDE1C NFATC1 ETS2 SNX9 PLEKHB2 ELOVL1 PTN ANGPTL2 LOX CELSR2 NR2F1 TMEM267 DNAJC2 AGTR1 PIANP SMTN JPT1 NFATC4 SOX4 CAPG HELZ2 DKK1 AMIGO2 SOAT1 PODXL SETBP1 HERC4 FAXDC2 CDH2 RFK NCAM1 ENPP2 RELT SOCS3 SORCS2 OLFML2A FHL2 THBS1 IMP3 USP28 PLXNA4 ELF2 IFT172 CRMP1 PTK7 NTN4 TIMM8A THBS2 ID3 SUGCT SPP1 HMOX1 COLEC12 LRATD1 COL6A2 TP53I11 C1QTNF1 HAPLN1 KRT19 PARP8 CLMN SH2D5 MME ICAM5 OBSCN CCND2 SIX4 EZR APOL1 DUSP14 CNTLN MOB1B KIF13B RAB3B SOBP BCL6 HK2 ARHGDIB DNAJC15 OSTF1 OXTR RAP1GDS1 DNER DPP7 MFAP5 MFSD2A TMEM245 TMEM47 DCBLD2 PWWP2A C1RL HSPB8 NLRC5 MRPL18 ACACB MYOCD H6PD DSCAM ESM1 DSP NREP SPINT1 MAF VASH1 PRKAR2B EDN1 STC1 MAN1A1 GSTM2 SERPINE2 CCDC86 TMCC3 SLC12A7 ADGRB1 RNF157 TPCN1 TRIM56 AASDH SYTL3 NHSL3 KLF10 ANK3 EMILIN1 PPME1 SPRYD3 PSMB10 KLF13 SCD CAVIN3 MT2A DDX60 GPR162 SEL1L3 ADAMTS1 SIX1 UNK ZNF185 LPIN3 PROSER2 TMEM200B UBA7 ADAM33 SAMD9L LETM1 IFT140 PCDHGB6 SAMD9 PLTP PTGS1 VGLL3 SLC14A1 DUSP6 ZNF436 PCOLCE ARRDC4 UBASH3B MMP16 APBB3 WDR44 PKP4 PLXNA2 ADTRP ADAMTS10 GALNT15 NFKB2 SSH3 AMOT HPCAL1 ARSL IL6R NDUFAF2 PRKCZ SOX12 SLC43A2 TGFB2 F2RL1 ANXA1 HCCS SIRAL2 LCN9 PSME1 JCAD SLC35F3 ZNF503 SLC22A17 SH3TC2 DDX21 PHGDH KCNH3 SLC25A30 EVL TCF21 E2F7 SGTB LRP12 KSR1 MMP2 TTLL3 ZBED3 SLC4A3 PAWR SSBP2 SSR3 PYCR1 SERPINB8 PHC1 TNFRSF12A POLR1F BRI3 CD109 CD37 GASK1B SCD5 POP1 CPT1C NFATC2 ARHGAP22 EMC7 MARS2 OLFML1 PRPS1 SECTM1 SPON2 BCAP31 VDR CHST3 NALCN RRP1 LPIN2 DPYSL3 KCNK2 SERPINF1 PLA2R1 IGFBP7 PDCD1LG2 LITAF MDK CEBPZ HSP90AA1 SERTAD1 OSTM1 SLIT2 ZNF362 RAB3IL1 SEMA3D C11orf87 MGAT5 ECHDC2 INAFM2 PARP9 SOCS1 PDZRN3 SACK1G CHN1 NINL LDLR SAT1 ARHGEF40 GLIS2 DOCK6 IMPA2 MRGPRF ZNF395 PEA15 TLL2 FAM171A2 COL4A1 CTSC NF2 FAP NETO1 CD40 SYNGR1 DIAPH3 COL5A2 TUFT1 RAB21 LRIG1 DTX3L GRB14 MOB3C TIPE1 INTS13 BCAM SHISA4 KRT18 LOXL4 TTLL11 FILIP1L DNTTIP2 CLEC11A STYK1 IRF1 SLC2A1 FRZB TRO PDGFRB CTDSP2 IFI35 DDA1 IL7R GLT8D2 ICAM1 PLA2G4A PKNOX2 CPNE2 PIM1 UHMK1 MAP3K12 NIP7 ATP6V1H TINAGL1 TMEM132D C20orf96 EFHC1 CDH4 UGCG SETD7 COL6A3 PTGIS STS KCNK3 FAT1 CYGB GTPBP4 GAP43 ARHGEF4 SHANK3 SIPA1 DNALI1 DTX3 C2orf68 YBX3 DOCK5 OPCML NFIX ISYNA1 AHNAK2 INKA2 ADGRB3 ELAC2 SCARA3 DAAM2 LMX1B PTPRU SLFN11 GSE1 KIFC2 VAT1L VCAM1 GBP1 COL18A1 RHOC DCLK1 TMEM171 KRT8 PLXDC1 FAHD2B PCDHGC4 TMCO4 NYNRIN LTBP4 LMO7 KRTAP1-1 DDIT4 SAMHD1 BCL2L11 MIGA1 MAMDC2 SDAD1 MEST SALL2 LRRC17 PALM PADI2 TRPV4 ODAD2 ACKR3 PLA2G15 FAM193B RAPGEFL1 RRP12 CCDC8 BACE2 LAMA4 DKK2 IL17RC TMEM119 WSB2 EVA1A EGR1 JAKMIP2 LRIG3 ERAP2 PRRT2 CENPT PORCN EPOR GDF5 CSRP1 MTAP NOTCH3 CLSTN3 NCLN
Column: 13238_2021_887_MOESM3_ESM.xlsx-37_KD_sgCDC20_vs_sgNTC-Unnamed_1
Caption: Supplementary file3 (XLSX 477 kb)

Genes (224): H2AZ1 PLK4 ESPL1 AURKB MYBL2 MCM2 IGFBP3 CDC6 KIF20A H2AC6 TMEM45A KIF14 USP1 GTSE1 ATP6V0E1 DHFR HCFC1 CDC20 CDKN1A DNMT1 H2BC12 PDIA6 CENPE ACSF2 SERF2 PRC1 MAD2L1 KIF11 PBK SACK1D MMS22L SPAG5 AK4 BTG2 ANLN IQGAP3 SLC7A11 COX7A2L H2BC21 SHCBP1 GGCX MCM3 ARLN E2F1 ANKRD1 FAM162A TIMP1 GDF15 DDIT4 HMGB3 RACGAP1 CDCA8 SERPINH1 MMP1 CIT DDT PFAS BUB1 KNL1 IFITM3 RRAS PTGS1 PPME1 NCAPH CCNB1 UBE2S HSP90B1 TROAP FIBIN IGFBP7 PRKDC CIP2A SERPINE1 HMGA1 HMMR CBX5 PEX5L NSD2 FANCA PGK1 KIF23 BGN KDELR3 HMGB2 KIF2C CKAP2L PFKFB4 UBA52 FKBP2 BMAL2 CPA4 GYS1 SEMA5A COL11A1 KIF4A BRIP1 PLOD1 ASPM BRCA1 CHAF1A WDR62 P3H2 ARHGAP11A SRGN CAVIN3 ENO2 RSRP1 STC2 MCM7 CEP55 SMC4 NTSR1 SMC2 PGM1 PRDX4 COMMD6 GINS1 SLC16A3 TPP1 AKAP12 GOLGA8A AURKA POLQ TMPO GBE1 SNX3 FANCD2 MKI67 PPFIA4 TACC3 P4HA1 NUSAP1 CENPF ZNF618 PKMYT1 BHLHE40 PLOD2 KIF18B DLGAP5 NPC2 LMNB1 KPNA2 PTTG1 RBM3 P4HA2 RTKN2 MNMIP1 PRR11 SACS HSPB1 KIAA1191 CRELD1 NDC80 ZWINT SDC1 NPTX1 RPS19 H2BC5 PFKFB3 MMP16 WSB1 FEN1 TPX2 TK1 HMGN2 TOP2A PAM SYNE2 BNIP3 NIBAN1 ALDOC FANCI KIF15 LIG1 RRM2 MAMDC4 HLA-A DEPDC1 TPI1 GAS2L3 INCENP CDCA5 BUB1B ANGPTL4 NDRG1 KIF20B MCM4 ANKZF1 OST4 SELPLG TIMELESS LDOC1 NCAPD2 LOXL4 RFC3 LDHA MELK TMEM59 APOBEC3B MSX1 CCNA2 ECT2 TRIP13 HJURP NCAPG PGRMC2 LMNB2 RPL21 DOCK4 EIF4A2 FOXM1 DIAPH3 NUF2 TAGLN PLK1 SFPQ CFAP96 CCNB2 MTHFD1 SLC2A1 MCM5 XRCC2 NCAPG2 HIC1
Column: 13238_2021_887_MOESM3_ESM.xlsx-KD_sgNTC_39_vs_37-Hyperthermia-associated_differentially_expressed_genes_DEGs_with_non-targeting_knockdown_sgRNA
Caption: Supplementary file3 (XLSX 477 kb)

Genes (228): BMAL2 PLK4 DNMT1 CDC20 OST4 KIF11 TMEM59 GYS1 CEP55 PPFIA4 MNMIP1 TXNIP LDOC1 BRIP1 SHCBP1 CENPF RFC3 CCNB1 COMMD6 KIF2C FANCD2 GOLGA8A PFKFB3 SMC2 STC2 USP1 NPC2 NUSAP1 KIF15 AURKB GBE1 MMP1 RPL21 CRELD1 MCM7 PRKDC HMGN2 ALDOC HMGA1 KIF18B UHRF1 BGN PLOD1 FEN1 IGFBP7 ACSF2 AKAP12 LMNB2 BNIP3 CCNB2 LMNB1 FANCI SERF2 MT-ND6 ARLN IGFBP3 CIT BUB1B HMGB2 MAD2L1 PDIA6 DDIT4 WDR62 HCFC1 RBM3 ENO2 MT-ND3 MYBL2 MCM2 RPS19 NCAPG E2F1 TAGLN BUB1 TROAP COX7A2L KDELR3 ANLN KIAA1191 PRR11 PTGS1 NCAPG2 FIBIN ZWINT SNX3 H2BC12 CENPE ESPL1 NCAPD2 HMMR FOXM1 HLA-A FANCA CDC6 CDCA5 RACGAP1 HMGB3 ZNF618 SMC4 TMEM45A DIAPH3 TPX2 APOBEC3B HJURP SLC16A3 BHLHE40 SERPINH1 TACC3 NIBAN1 SACS CAVIN3 SLC2A1 TK1 POLQ PPME1 ASPM SRGN RTKN2 PEX5L SEMA5A KNL1 BRCA1 HSP90B1 NDC80 PLOD2 CHAF1A MSX1 AK4 GAS2L3 WSB1 IQGAP3 SLC7A11 ANGPTL4 DLGAP5 FKBP2 DDT GDF15 MMS22L INCENP H2BC21 ANKZF1 PGRMC2 MMP16 PAM TPP1 H2AC6 MCM5 KPNA2 RSRP1 H2BC5 HIC1 CDCA8 NDRG1 PFAS LIG1 UBE2S SDC1 NPTX1 PRDX4 TMPO PKMYT1 PLK1 SERPINE1 TIMP1 PGK1 PTTG1 MKI67 LDHA DHFR GINS1 UBA52 EIF4A2 CCNA2 P3H2 ATP6V0E1 XRCC2 BTG2 NTSR1 CKAP2L P4HA2 NSD2 PFKFB4 MCM3 KIF20A KIF14 TIMELESS RRAS RRM2 TOP2A P4HA1 PGM1 PBK MELK GTSE1 CFAP96 ECT2 FAM162A LOXL4 KIF4A H2AZ1 SACK1D GGCX TRIP13 CBX5 MAMDC4 CPA4 NUF2 SPAG5 TPI1 COL11A1 PRC1 ANKRD1 HSPB1 DOCK4 CDKN1A AURKA SELPLG NCAPH KIF20B MCM4 DEPDC1 CIP2A SYNE2 IFITM3 ARHGAP11A SFPQ MTHFD1 KIF23
Column: 13238_2021_887_MOESM3_ESM.xlsx-KD_sgNTC_39_vs_37-Unnamed_1
Caption: Supplementary file3 (XLSX 477 kb)

Genes (213): FRZB VAT1L SGK1 SPINT1 CDC20 CPT1A TGFBI MMP1 PEX5L SMC4 PALD1 L1CAM THBS1 CKB HHIP POLR3G MT2A SLC6A15 ABI3BP TMEM119 AK4 ANKRD1 PRSS12 TENM2 COL4A1 ITGA11 AMOT FOXF1 EFEMP1 SEPTIN5 ADAMTS1 NFASC TINAGL1 FBLN5 PROCR CLSTN2 ADM SERPINF1 ARSI ITGA3 TGM2 FRRS1L GPI PDGFRA PALM3 TIMP3 DCHS1 PDE1C NPTX1 KCNG1 DNAJC6 OXTR FBXL16 FAM20C ROR2 SOD3 CCN2 KCNA6 NDRG1 EPB41L3 ANGPTL4 TFDP1 SCUBE3 HAPLN1 PADI2 POU3F3 CCDC80 SERPINE2 MAF HLA-A FBLN1 CHRD SLC2A1 TK1 MXRA8 SIK1 IL1R1 RGS4 PLAT LARGE1 LIF LMO7 LAMP1 EPAS1 ETV1 ABLIM3 MN1 PTX3 COL4A2 FLRT2 OPCML IGFBP7 LOXL2 PODN PLXNA4 MBP SEMA7A MOK DPYSL3 AMIGO2 PTPRU EHBP1L1 PCDHGB4 OLFML2B COL8A1 KRT34 IRS2 MYLK OBSCN THBS2 C1QL4 MARCKSL1 ITGA2 INHBA NTSR1 TUBB2B ASS1 ITM2B COLEC12 MME NSG1 RBPMS2 MXRA7 CENPF PDP1 APLP1 KREMEN1 PTPRN DYSF TSC22D1 LDB2 MSX1 NQO1 WNT5A LOX LMX1B QPRT TLE2 NYNRIN STMN2 DRP2 ADAMTSL1 SLC22A31 EFNB3 TNFRSF10D IGFBP3 ICAM5 COL12A1 JCAD CAMK1D F2RL2 PLEKHG4B RGS5 KRT7 SIRPA THY1 PLOD2 APCDD1L PRRX1 MYC SH3BP5L MMP25 SERPINE1 COL3A1 VGF KITLG NETO1 C6orf132 CCN4 HTRA3 EMX2 ACKR3 SPON2 NDST1 PPP1R14A KCNN4 RCAN1 TGFB2 IGFBP5 CRABP2 NDFIP2 SLIT2 SLC7A5 CD9 BHLHE40 ADAM12 CNIH3 NES EDN1 LAMC2 GRK5 CCZ1B TOX2 LAMB3 SGCD NDN SLC9D1 EZR STC1 CNTN1 PODXL B4GALNT1 PLAU PRPS1 MDK CRMP1 CBS SHOX2 FZD8 MYBL1 KIF26A PCDHGC4 NEK7
Column: 13238_2021_887_MOESM3_ESM.xlsx-39_Activation_sgCDC20_vs_sgNTC-Differentially_expressed_genes_DEGs_upon_CDC20_activation_under_39_culture
Caption: Supplementary file3 (XLSX 477 kb)

Genes (213): PLAT SIRPA COLEC12 EFNB3 GRK5 ITGA3 ANKRD1 MMP25 C1QL4 PTPRN IGFBP5 ITGA11 L1CAM MT2A RCAN1 B4GALNT1 PDGFRA PRRX1 MBP APCDD1L CAMK1D ICAM5 LDB2 IGFBP3 PROCR KRT34 PLAU SGCD HLA-A ABLIM3 CCDC80 CBS QPRT PTPRU ASS1 SERPINF1 COL3A1 SLC2A1 COL8A1 LAMP1 ABI3BP TENM2 OLFML2B NES MME STC1 PEX5L NSG1 TMEM119 FAM20C NDRG1 TINAGL1 ITM2B ITGA2 CCN4 SPON2 SLC6A15 EPB41L3 NPTX1 GPI SCUBE3 ADAM12 OPCML PPP1R14A MN1 THBS1 MXRA7 AK4 CKB DNAJC6 POU3F3 EFEMP1 PADI2 SERPINE2 OBSCN ADAMTSL1 PDE1C DPYSL3 FZD8 CPT1A NDN LMX1B IRS2 FBLN5 POLR3G C6orf132 NFASC SOD3 NQO1 SGK1 KIF26A JCAD TGM2 CENPF CHRD OXTR RGS5 MSX1 EMX2 HHIP MOK SHOX2 MYBL1 CRABP2 PRSS12 TIMP3 TLE2 MYC SLIT2 PDP1 SEMA7A VAT1L FBLN1 MAF ACKR3 ADM TGFB2 SIK1 EZR LOX KCNG1 NEK7 CNTN1 NDST1 PRPS1 ETV1 MYLK SLC22A31 IGFBP7 TUBB2B CRMP1 SH3BP5L TSC22D1 MDK MARCKSL1 HAPLN1 BHLHE40 CNIH3 FLRT2 DRP2 COL12A1 MXRA8 UHRF1 PALM3 MMP1 TFDP1 NDFIP2 DCHS1 WNT5A EPAS1 PLXNA4 APLP1 STMN2 RGS4 SERPINE1 SLC9D1 COL4A2 NETO1 ADAMTS1 PODN PCDHGB4 INHBA FRRS1L CD9 VGF LIF ROR2 PALD1 ANGPTL4 FBXL16 AMOT TOX2 SLC7A5 FRZB THY1 EHBP1L1 CLSTN2 TNFRSF10D TK1 PTX3 COL4A1 KCNA6 PLOD2 KRT7 LAMB3 NTSR1 HTRA3 TGFBI SMC4 EDN1 NYNRIN LARGE1 LMO7 PODXL DYSF ARSI F2RL2 PCDHGC4 KREMEN1 KITLG CDC20 LAMC2 PLEKHG4B IL1R1 CCN2 THBS2 RBPMS2 AMIGO2 SPINT1 FOXF1 LOXL2 CCZ1B KCNN4
Column: 13238_2021_887_MOESM3_ESM.xlsx-39_Activation_sgCDC20_vs_sgNTC-Unnamed_1
Caption: Supplementary file3 (XLSX 477 kb)

Genes (537): BLM BRIP1 HSPA5 DUSP4 SLC7A11 CA12 CDYL2 BBC3 KIF20A SREBF2 FGF5 TES RFC3 PNP TNFSF15 SOX4 AURKA PAM MELK PHYKPL CLUH NEIL3 PODXL HMGB2 FMN1 RPUSD1 CMSS1 PEX6 APBA1 TTL SLC2A3 CEMIP BOK AURKB LXN PLOD1 PTTG1 THBS2 TARBP1 PIMREG ALDOC DHFR HSP90B1 SPRY2 DYNC2I2 KRTAP2-3 SYNE2 MME PRXL2B CYFIP2 ARRDC4 GALNS TMPO KIF21B IGFBP3 DNMT1 HMGN2 MMP2 NDRG1 CHML LACTB FLRT2 YES1 ANLN NACAD TENM2 SEMA4F RFX8 IGFBP4 GPX8 KNL1 SMOX CMBL KCNN4 HELLS CRELD1 SLIT3 KIF20B CEP55 MAPKAPK3 RNF144B PPFIA4 SLC19A1 FILIP1L CLSTN2 MGME1 SDC1 MXI1 TMEM132B TMEM119 EOGT SKA3 MEST LEPR TMEM260 H1-0 CDKN3 MAN2A2 CHEK1 GGCX SELPLG SULT1B1 H2AX CHAF1B NUF2 CCNB1 TGFB2 TRIM69 ARPC1B MNMIP1 SLC2A12 KNSTRN COL11A1 CHTF18 SLC6A15 TMEM45A PDK2 LTO1 NFATC4 LYSMD3 ITGA3 FANCA CDCA3 RRM1 SMO PGRMC2 CLN6 SUGCT CSRP2 PKN3 HMGB1 SAT1 TBCK ACKR3 SACK1G RTL5 FBLN2 COL8A1 FOSL1 NUSAP1 CDCA4 SPARC TSPAN13 DEK TPCN1 CDKN1A SLC25A12 KIF22 SMC2 NCAPD3 CEBPD LHFPL6 MAD2L1 IL1R1 POLA1 BMAL2 G0S2 DNA2 PRC1 MSX1 ADTRP H4C8 TACC3 MCM8 BRCA1 NNMT BTN3A1 SACK1D CENPF SLC38A1 CCNB2 HILPDA RASA3 ITGA2 CORO2B HMGA1 HEMK1 NAE1 DUSP6 PRKAB2 DDX39A ACSF2 DLGAP5 NFKBIA PPL CDC25B C3orf52 FAM167A NOP58 LRIG1 CCDC9B CDCA8 EGR1 POLE3 ARHGAP18 RSRP1 USP13 PDCD4 LRRN1 POLD1 CAVIN3 IQGAP3 ASPM P3H4 AKAP12 CCDC80 KIF23 PEX5L MCM5 GINS2 E2F1 NCEH1 CFAP96 SNAP23 CENPI ADGRG1 FKBP5 KCNK3 MMP24 PPP1R3B PBK CCNG2 HMGB3 NAV3 PHLDB2 E2F8 ORC1 FAXDC2 PGK1 HMGCL PAMR1 SFPQ SMC4 PRR11 SOCS2 ADM CENPO CDC45 LAS1L ATE1 ACTA2 POLQ VEPH1 ODAD2 FAM162A COL3A1 ARHGDIB SH2D4A KIF11 DEPDC1 SERPINH1 LRP11 MCM4 MPI WDHD1 ZNF185 MAD1L1 ST6GAL2 EMP1 H2BC12 CELF2 FZD8 ALDH6A1 FAM111A SPC24 SNRPB MTBP NIBAN1 MCM3 CDC7 DIAPH3 OXTR CBX5 MYOCD USP1 GTSE1 ODC1 SLC29A1 DCAF15 ACER3 PDIA6 PFAS ARHGAP11A PIF1 CENPE TK1 CDH4 RFWD3 GXYLT2 TPP1 H2AC6 STX1A CUL7 MCM6 ATAD3A KLF6 CTPS1 H2BC5 GDF5 TOP2A EXOSC10 POP1 FDXR LRIG3 CRABP2 ITPR3 MMS22L HLA-A GSDMB SIK1 ABTB2 FGF2 CDK1 ADISSP PYCR1 CNPY3 STAC BUB1B CHAF1A P4HA1 LRP8 CIT CPA4 COL1A2 FAN1 DIPK2A ITGA10 TOR4A PNRC1 CKAP2L VASN GALNT15 H2AZ1 ADGRL4 NBAS NCAPH NSD2 MXD4 RNF152 TIMELESS MAST4 ERO1A NABP1 TUBGCP3 LMNB1 P4HA2 NPTX1 GAS2L3 SLC2A1 CENPK CSF1 DNAJB9 OLFML2A FANCG EDEM2 CLK1 BTG2 INKA2 COL1A1 INSIG2 NCAPG PLP2 CIP2A POFUT4 KIF18B HCFC1R1 METRN FZD7 CLDN1 EZH2 AHCTF1 CLK4 RRM2 ETV4 EXOSC9 MAMDC4 EGLN1 MOB3C NCAPG2 POFUT2 H2BC21 LPXN NOG NUP93 GFM1 DBF4 SPAG5 TSC22D2 NREP DRAM1 FKBP7 ECT2 GNG11 FBXO5 ITGB8 NR2F1 SPHK1 CLSPN PDGFRB RRAS FAT3 ATAD3B STC1 PMAIP1 ARID5B WDR62 MN1 CCZ1B HBEGF TEAD2 SPRY4 BUB1 SRPX2 DOCK4 EHBP1L1 MCM10 CKS1B CNIH3 FUCA2 PCDH18 HHIP CITED2 RBBP8 RTKN2 CDCA5 RAD51AP1 STAT2 PJA1 CDT1 DTL NEGR1 ERCC6L DDHD2 PHKA1 CKAP2 KIF18A CENPN SLC20A1 ESPL1 PLK4 ASF1B DHX33 LYPLA1 HMMR PLXNA2 POLA2 MCM2 UBE2C CDK17 FBXO32 COMT EIF4A2 CCNF RECK CDC6 YIPF2 RNF150 RBM3 MTHFD1 LMCD1 FOXM1 INCENP PCDHGC5 BNIP3 MEX3B ATAD2 THBD LAMB2 MMP1 MCM7 HJURP USO1 NFKBIB NDOR1 PTGS1 KIF14 KPNA2 PLK1 ENO2 SHCBP1 CDC20 ABHD4 SERPINB8 HSPB1 PFKFB4 ARHGAP33 HHAT WBP1 PDIA4 MMP16 ESM1 MYBL2 FANCD2 TPX2 FEN1 LMAN2L H1-2 EXO1 CCNA2 KIF2C ZWINT PAQR7 DDIT4 TRIP13 CENPU MKI67 ANKRD1 SULF2 SCG2 PA2G4 ARLN SH2B3 GBP1 RCAN1 LIG1 RAB30 MT2A NRIP3 KNTC1 NDC80 PRPS1 TENT5A CEP170 PLOD2 FANCI CLU KIF4A PLEKHG4 COL4A1 BBS9 BCL6 CAPN15 E2F7 DDX51 PKMYT1 LOX TROAP
Column: 13238_2021_887_MOESM3_ESM.xlsx-Activation_sgNTC_39_vs_37-Hyperthermia-associated_differentially_expressed_genes_DEGs_with_non-targeting_activation_sgRNA
Caption: Supplementary file3 (XLSX 477 kb)

Genes (544): USP13 E2F8 KIF23 PGRMC2 GSDMB VASN EDEM2 CENPE TRIM69 CDC45 DDX39A SLC38A1 TMEM119 SULT1B1 TSPAN13 MME MELK SREBF2 CDCA3 FGF2 SH2D4A E2F7 PDIA4 MOB3C ALDH6A1 RNF150 HILPDA H2BC21 TENM2 NFATC4 P4HA2 SPHK1 MGME1 CELF2 FBXO5 RAD51AP1 HMGN2 PKN3 RPUSD1 RECK STX1A MCM10 SHCBP1 TEAD2 LRP8 HMGB2 ENO2 SLC19A1 PDGFRB KIF14 PHYKPL CENPK KIF21B PLXNA2 RBBP8 CYFIP2 UBE2C ARRDC4 LOX CCNF NFKBIB SEMA4F CLSTN2 OXTR FKBP7 H4C8 LRRN1 CNIH3 ASF1B FDXR TPCN1 KIF18A CENPO SACK1D YES1 YIPF2 SRPX2 CCNG2 CLDN1 INCENP KCNK3 NOG DNMT1 ATAD2 SMOX ANKRD1 TK1 POFUT4 MCM3 ATAD3B IQGAP3 C3orf52 TSC22D2 FANCD2 SMC2 CDK1 TMEM132B ETV4 KIF20A MSX1 TUBGCP3 RFWD3 SPARC ZWINT NCAPG PNP FANCI PCDHGC5 CDKN3 PLOD1 LTO1 COMT CSF1 MYOCD BUB1 CCNA2 NFKBIA H4C5 RAB30 CDYL2 ADTRP CPA4 NCAPD3 RCAN1 SMO LRP11 KLF6 KIF2C CKAP2L SULF2 CHAF1B SPRY4 EXOSC10 PKMYT1 DNAJB9 TBCK LMNB1 CRELD1 ITPR3 POLA2 THBD ADM FZD7 RTKN2 ARID5B ITGA3 EHBP1L1 ACTA2 H1-2 BUB1B NRIP3 TRIP13 COL11A1 DCAF15 BLM POLE3 PRR11 SLC29A1 FAXDC2 DNA2 COL3A1 KCNN4 RNF144B LYSMD3 DDHD2 ORAI1 GAS2L3 TXNIP LPXN KIF20B FBXO32 SKA3 LACTB CTPS1 ARHGAP33 NOP58 H1-0 CDCA8 PHKA1 PTTG1 SCG2 MTHFD1 ERCC6L TPP1 FZD8 DOCK4 THBS2 CSRP2 TNFSF15 TGFB2 PLOD2 RRM1 AHCTF1 LXN CDK17 CHEK1 CDH4 ABHD4 CLU PRC1 PCDH18 DYNC2I2 TROAP DUSP4 LIG1 BTG2 ESM1 FAN1 H2AZ1 CEMIP KIF18B FKBP5 NAV3 NDRG1 CDC7 CAVIN3 NUP93 RRM2 BRCA1 TMEM45A FANCA SLC2A1 CUL7 SERPINB8 PDIA6 ERO1A PAM IGFBP3 NAE1 ACKR3 NACAD COL8A1 ASPM NEGR1 CDC6 HSPB1 MAN2A2 SLC2A12 GDF5 CENPI MMS22L CDCA4 LRIG3 STC1 CCDC80 TMEM260 SPRY2 CLN6 CMSS1 NREP NNMT CEP170 FAM167A FBLN2 GBP1 CRABP2 CIT MT-ND6 FLRT2 FAM162A DBF4 CA12 TES ABTB2 TIMELESS NATD1 P3H4 HSPA5 ARPC1B ARHGAP11A HJURP FANCG NEIL3 CITED2 HHAT BBC3 SLIT3 RRAS CFAP96 NIBAN1 MMP16 HSP90B1 PEX5L ODC1 PRXL2B TACC3 MMP2 UHRF1 MMP1 CDC25B PBK MAD1L1 PPL PODXL ADISSP CCNB1 P4HA1 IL1R1 SERPINH1 AURKB SLC7A11 BRIP1 BTN3A1 HELLS KNSTRN RBM3 PPFIA4 APBA1 SFPQ CLK4 SLC25A12 SLC20A1 PDCD4 GPX8 KPNA2 ZNF185 PRKAB2 MCM8 AKAP12 ARHGAP11B COL4A1 GINS2 PMAIP1 NCAPG2 USP1 ECT2 DDIT4 CENPF HLA-A EGLN1 MAMDC4 DEPDC1 MCM5 ATAD3A SH2B3 COL1A2 WDR62 AURKA CHAF1A MCM7 MKI67 TOR4A FOXM1 NR2F1 PAQR7 EXO1 PFKFB4 ARHGAP18 GXYLT2 SYNE2 EXOSC9 HMGCL MXI1 MAPKAPK3 FUCA2 CLUH DEK DDX51 GTSE1 HMMR CLSPN ANLN RSRP1 CORO2B DHFR CCNB2 SPAG5 VEPH1 INKA2 KNL1 RNF152 WBP1 CEBPD DUSP6 SNAP23 SPC24 RFX8 RTL5 STAT2 H2AX FOSL1 ARHGDIB ITGB8 POFUT2 TARBP1 CHML GGCX MEX3B KIF22 SELPLG PLK4 DHX33 CKS1B SMC4 GALNT15 HMGA1 MCM4 FGF5 SDC1 MTBP CNPY3 BBS9 MXD4 ACSF2 ACER3 PHLDB2 ODAD2 ESPL1 CIP2A SNRPB CDC20 PIF1 IGFBP4 GFM1 PGK1 CAPN15 CCDC9B CMBL HEMK1 HCFC1R1 NSD2 ITGA2 PNRC1 FAM111A NUF2 ST6GAL2 SLC2A3 KIF4A PLP2 STAC EIF4A2 MAST4 NDC80 BOK ARLN FEN1 LYPLA1 ITGA10 SUGCT H2BC12 ADGRG1 PFAS LMCD1 CEP55 NCAPH CDKN1A H2AC6 SOCS2 SACK1G INSIG2 LHFPL6 MT2A CENPU G0S2 PPP1R3B HMGB3 SOX4 CENPN BCL6 TENT5A TOP2A TPX2 EOGT WDHD1 PEX6 BNIP3 MCM6 COL1A1 ADGRL4 PA2G4 POP1 CBX5 MN1 GNG11 SIK1 CHTF18 KNTC1 MEST NBAS H2BC5 FAT3 MCM2 KIF11 POLD1 RASA3 PJA1 PRPS1 DIPK2A NDOR1 GALNS EZH2 ORC1 FMN1 NPTX1 NCEH1 HHIP MPI LRIG1 DLGAP5 EMP1 POLA1 LAS1L NABP1 E2F1 PIMREG CCZ1B PAMR1 MMP24 PDK2 ALDOC TTL MNMIP1 BMAL2 POLQ OLFML2A NUSAP1 LAMB2 DRAM1 EGR1 DTL CDT1 LEPR PTGS1 RFC3 METRN SAT1 TMPO CLK1 PLK1 PYCR1 USO1 PLEKHG4 ATE1 MYBL2 SLC6A15 LMAN2L CDCA5 KRTAP2-3 CKAP2 DIAPH3 HBEGF FILIP1L HMGB1 MAD2L1
Column: 13238_2021_887_MOESM3_ESM.xlsx-Activation_sgNTC_39_vs_37-Unnamed_1
Caption: Supplementary file3 (XLSX 477 kb)

Paper: PMC9232687 (part 2 of 2)
